Source: Rummagene, which extracts columns of genes from supplementary tables. Genes are given as human symbols even where the study used another organism, and not in the table's order.

Genes (406): ABCB4, ACCS, ACP6, ACTL8, ADAM12, ADAMTS16, ADAMTS17, ADAMTS9, ADCYAP1, ADGRL2, ADGRL3, ADSS1, AHNAK, AHR, AJUBA, ALDH1A3, ALPK1, ANKRD45, ANPEP, ANXA4, APOL4, ARFGEF3, ARHGAP31, ARSJ, ASB9, ASCL1, ATP8B3, B4GALT6, BAIAP2L1, BDKRB2, BTN3A3, C1QTNF1, C1RL, C1S, C2orf72, C3orf80, C6, C7, CABCOCO1, CACNA1G, CACNA1H, CALCRL, CAMK2A, CAVIN1, CBLN1, CBLN2, CCDC191, CCDC80, CCL2, CCN1, CD247, CD44, CDH20, CDKL4, CDKN1C, CGNL1, CHST15, CLVS2, CNGB1, CNIH3, COL11A1, COL19A1, COL1A1, COL2A1, COL3A1, COL6A2, CORIN, CPED1, CPS1, CRABP2, CRB2, CRYM, CTNND2, CTSO, CYBRD1, CYP1B1, CYP2J2, CYP4V2, CYTL1, DACT3, DCHS2, DCN, DDX1, DGKA, DIPK2A, DKK1, DKK2, DLX5, DNAH7, DNAJC15, DPP6, DPYSL3, DUSP6, EBF1, EFNA4, EHBP1L1, ELF1, ELF4, ELL2, ENDOV, ENOX1, ENPP1, EPB41L2, EVA1A, EVA1B, F11R, F2RL1, FABP6, FAIM2, FAM111A, FAM114A1, FAM241A, FANK1, FBLN2, FBXL13, FCGRT, FERMT3, FES, FGF13, FILIP1, FLT1, FNDC4, FNDC5, FOXR2, FREM1, FRMD6, FUCA1, GAREM1, GAS1, GAS7, GJA1, GNG11, GNG8, GPC3, GPR22, GRAMD1C, GREB1L, GREM1, GRIA4, GRIK3, GSAP, GSDMD, GSN, H2BC3, H3C6, H6PD, HERC5, HERC6, HLA-E, HNF4G, HS3ST4, HSPA1A, HTR3A, HYCC1, HYKK, IER3, IFI35, IFITM2, IGF2BP1, IGFBP3, IGFBP6, IGSF8, IKZF1, IL17RD, IL20RA, INHBA, INSRR, IQGAP2, IQSEC2, IRF1, IRS2, ITGA2, ITGA3, ITGA5, ITGBL1, ITPR3, ITPRIP, KANK4, KATNAL2, KCNB2, KCNJ12, KCNJ2, KCNK1, KIFC2, LACC1, LDAF1, LEPR, LGALS3, LGR5, LIX1, LMO7, LOXL2, LRP4, LRRTM1, LTBP2, LUM, LZTS1, MAST4, MBOAT1, MCHR1, MFAP2, MGP, MICALL2, MMP14, MOB3C, MOCOS, MOXD1, MR1, MRC2, MSRB3, MVP, MYC, MYCN, MYH15, MYO15B, MYO1E, NAP1L3, NDN, NDNF, NEBL, NELL1, NEUROG2, NFKBIZ, NIBAN1, NID1, NID2, NIPAL2, NME5, NMU, NOTCH2, NPC2, NPHP1, NPY, NR2F1, NR2F2, NRIP1, NRN1, NRP2, NXPH1, OCLN, OLFM1, OLFML3, ORAI3, P2RX3, P2RX5, PAGE1, PARP14, PARP9, PARVA, PBXIP1, PCDH19, PCDHB3, PCDHB6, PCDHGB7, PDE2A, PDE3A, PDE5A, PDGFD, PDGFRA, PEX5L, PI15, PLAAT3, PLAG1, PLCE1, PLD1, PLEKHA2, PLEKHB1, PLEKHH2, PLOD2, PLPP2, POPDC2, POU2F2, POU3F1, PPARG, PPIC, PPP1R3B, PRKCQ, PRKG1, PROKR1, PRR16, PSMB8, PSME1, PTGIR, PTGS1, PTPN14, PTPRE, PTPRJ, PYGL, RAB32, RAG1, RAPGEF4, RARB, RBCK1, RBFOX1, RCAN3, RELB, RFLNB, RGL1, RGS13, RHBG, RIGI, RNF150, RNF217, RRAS, S100A10, S100A16, SAMD9, SAMD9L, SELENBP1, SERPINH1, SERTM1, SH3GL3, SH3RF3, SHFL, SHISA4, SHTN1, SIAH3, SIPA1, SIX2, SIX5, SLC16A6, SLC18B1, SLC1A3, SLC27A1, SLC35D2, SLC35F3, SLC38A5, SLC67A1, SLC7A5, SLC8B1, SLCO5A1, SLITRK1, SNPH, SOCS3, SP110, SP140L, SPAG6, SPINK5, SPRY1, SPRY2, SPSB4, SPTSSB, SSTR2, ST18, STARD8, STAT2, STEAP1, STK32A, STX3, SULF2, SYDE1, SYNDIG1, SYT4, SYT6, TBX18, TCP11L2, TDRD7, TEC, TENT5A, TESK2, TFPI2, TGFB1I1, TGFB2, TGFBR2, TGIF2LX, THBS2, THRB, THSD4, THSD7B, TLR1, TMBIM1, TMEM102, TMEM132C, TMEM132E, TMEM154, TMEM196, TMEM229A, TMEM47, TMEM87B, TNFAIP2, TNFRSF12A, TNS2, TOX3, TPBG, TRADD, TRIM21, TRIM71, TRMT9B, TSPAN8, TSTD1, UACA, USP18, VANGL1, VASN, VILL, VIM, VMAC, VSTM2A, VSTM2B, XYLT1, YAP1, ZCCHC24, ZDHHC23, ZMAT4, ZNF214, ZNF396
Column: 41467_2019_12971_MOESM4_ESM.xls-EdgeR_MYCNpos_vs_MYCNneg_FDR_0-Unnamed_1
Caption: identify genes important for N-Myc-induced tumorigenesis, we performed RNA sequencing analysis of four MYCN-amplified [CHP**1**]  Supplementary Data 1

Paper: PMC6831662
